Paper: PMC13631334
Gene lists read by software from the paper's tables and supplementary files (Rummagene). Names were converted to human gene symbols, whatever the organism studied; row order is not kept.

Column: v1.xml-Table_1-NNbiosparseKEGG
Genes (10): ADH6, FADS2, IPO11, MYBPC3, MYL12B, NAF1, RMI1, SEPTIN12, TLN1, ZNF600

Column: v1.xml-Table_1-NNsmalldense
Genes (10): BASP1, DEFA4, GIGYF1, KRT1, LYSMD3, MEAF6, RAI1, TSPAN18, WDR73, YJEFN3

Column: 41467_2026_76663_MOESM1_ESM.pdf-2-CPT2
Genes (62): ADK, AIP, ALOX5, ATP5PB, C7, CCL15, CD3G, CD46, CDA, CFHR4, CLTCL1, CRAT, CST5, CTSO, CXCL11, CYP8B1, DVL2, DYNLT1, F10, FCGR2C, FGF21, GABRG2, GHR, HMGCL, IGF2BP1, IL32, ITPKB, KIR2DL4, KPNA3, KPNB1, LDHA, MAPK15, MSI1, MST1R, MTMR6, MUS81, MYL12B, NDUFA2, NEFH, PER1, PHLPP2, PLA2G2D, PRKCB, PRKCE, RPL3, RPSA, RTN4, RUNX3, SIN3A, TOP3A, TRPV2, ZNF14, ZNF222, ZNF33A, ZNF429, ZNF480, ZNF600, ZNF623, ZNF813, ZNF83, ZNF845, ZNF875

Column: 41467_2026_76663_MOESM1_ESM.pdf-2-PDGFA
Genes (62): ABCG1, ABO, ALDH8A1, AMPD3, AP1M1, ASS1, ATF6, BPNT1, CACNG7, CD22, CHIA, CLEC2B, CREB3L2, ESPL1, EWSR1, GANC, GCNT3, GIT1, GLRA3, GNL2, GUSB, HRH4, IFNA2, IL15, IL20RA, IPO11, KIF7, KMT2C, KMT2E, MAN2C1, MAP2K3, MPHOSPH10, MRPL20, MRPL28, MTHFR, MYBPC3, NADK, NADSYN1, OAT, P4HA2, PCSK9, PDE6C, PDE6H, PDE9A, PLCZ1, PLXNA1, POLR3F, POPDC1, RB1, ROCK2, RXYLT1, SEC23A, SEPTIN12, SEPTIN7, SNX1, TAF2, TKFC, TMPRSS2, TUBG2, UBE2D3, ULK2, WWP1

Column: 41467_2026_76663_MOESM1_ESM.pdf-2-PRKCE
Genes (62): ABCD4, ABCG1, AURKA, B4GALT4, BCAT1, CACNA2D1, CDC25B, CDK14, CDKN1B, CDKN2A, CHRNA4, CNOT10, CREB3L2, CYP27C1, DHODH, DIAPH1, DPM2, DPYSL5, EIF2B4, ENTPD8, ETNK2, EZR, GNL2, HMGCL, IGF2BP1, IPO11, KRT25, LRP5, MAPK8IP2, MAT2A, MBOAT2, MRPS10, MSI1, MT1M, MYBPC3, NCF1, NDST1, NDUFA3, NTRK3, OLR1, OR5AR1, PANK1, PFKL, PIAS4, PPP5C, RAD23B, RHOBTB2, RNASEL, SCNN1A, STING1, TDG, TGFB2, TLN1, UCN3, WDR59, ZNF222, ZNF347, ZNF707, ZNF730, ZNF777, ZNF83, ZNF875

Column: 41467_2026_76663_MOESM1_ESM.pdf-2-NOL6
Genes (62): ABCC5, ABCG1, ADH6, AP1B1, B3GNT3, B4GALT4, BAAT, BCKDHB, CCNT1, CDH2, CRLS1, DARS2, DGKI, DHODH, DPYSL2, DPYSL5, DSE, DVL2, DYNLT1, FGF21, GALNT4, GALNTL5, GLUL, GNL2, GNL3, HDAC10, HIPK3, HTR3E, INPP5K, ITGB1, ITPKB, KRT10, LAMTOR4, LDHA, LIN54, MAPK13, MTMR6, MVB12A, MYBPC3, MYL12B, NAF1, NAT10, NCKAP1, NMRK1, NTRK3, PDE6C, PIGC, PIK3CD, PLXNA1, PRH1, QARS1, RMI1, SEPTIN7, SYK, TAS2R50, TAS2R9, TLE3, TLN1, TLR6, UBQLN3, VARS1, WASF3

Column: 41467_2026_76663_MOESM1_ESM.pdf-2-ATP2B4
Genes (63): ACER3, ACSF3, ADCY10, ADH1B, ADH6, AMFR, AMH, CBR4, CDK6, CELA2B, CHRNA9, CIITA, CLCA4, COL15A1, CYBA, DIO1, F13B, FADS2, FAR2, GALNT9, GGCT, GLRA3, GMPR, GPX8, IQSEC3, IVD, JARID2, KIF7, KRT19, LBR, MBOAT2, MYO1H, NEFH, NGEF, NUP58, NUP85, OPTN, OR10C1, OR14C36, OR2A14, OR2B11, OR51B5, OR52I1, OR5B17, OR6K3, PDE1C, PRDM9, PSMB7, RAD23B, RFXAP, RPS6KB2, RRBP1, SCUBE2, SDHD, SFTPD, SLCO1B3, SNX1, SRGAP2, SSTR5, SUCLA2, TLN1, VAMP1, ZNF805

Column: 41467_2026_76663_MOESM1_ESM.pdf-2-NUP58
Genes (65): ABCA3, ADCY3, ADCY9, ALOX15, AP1M1, AXL, BIK, C7, CACNB2, CD200R1L, CDK5, CHRNA2, CHRNB1, CLC, CLCA1, CNOT6L, CXCL17, DGKI, DTX2, DUSP6, GALP, GHR, GUSB, GZMA, HMGCL, HTR3C, IGSF11, IQCE, ITGAM, KCND2, LAPTM4A, LDHA, LRP6, MC3R, MKNK2, MLN, MPDZ, MPHOSPH6, MRPL28, MRPS18C, MX1, MYL12B, NAF1, NLK, NPAS2, P2RX2, PDE4D, PIK3AP1, POPDC1, PRKG1, RIGI, RNGTT, RPLP2, SFTPA1, SIRT6, SLC8A2, SNX1, SORBS1, TAS2R30, TSHB, TUBB4B, VAV3, VPS37C, VWF, XDH

Column: 41467_2026_76663_MOESM1_ESM.pdf-3-M0
Genes (22): ADH6, AKT1, DRD3, FADS2, GLRA3, IPO11, ITGA4, MARCO, MRPL1, MYBPC3, MYL12B, NAF1, PEX2, PLAU, RMI1, SCD5, SEPTIN12, SIX4, SOS2, TLN1, ZNF600, ZNF730

Column: 41467_2026_76663_MOESM1_ESM.pdf-3-M7
Genes (21): ACSBG1, CACNA2D4, CD27, CROT, DVL2, ENTPD8, FGF21, IPO11, KIF7, MAN2C1, OAS2, PDE1C, PLIN1, PNN, RMI1, RPL31, SGK2, THOC5, TKFC, TPCN2, UBQLN3

Column: 41467_2026_76663_MOESM1_ESM.pdf-3-M8
Genes (22): AKR1C4, AP1M1, BUB1B, CHRNB1, ESPL1, GALP, HMGCL, MAML3, MX1, MYB, OAS2, OR52B4, OR5AR1, OR5K4, PDE1C, PFKFB3, POLR3F, RETSAT, RPS5, SIK1, SSTR5, TLN1

Column: 41467_2026_76663_MOESM1_ESM.pdf-3-M9
Genes (22): AKR1C4, CACNA1I, CD44, CYBA, EDARADD, EP300, GALNT4, GCAT, GGCT, GGT6, ITGAV, MIB2, NAF1, OR2M2, PDE1C, PSTK, RAD23B, RMI1, SIX4, UCK1, UGT2B17, ZNF600

Column: 41467_2026_76663_MOESM1_ESM.pdf-4-TSPO
Genes (48): AARS2, ABCB4, ABCG1, ADCY1, ADRA1A, AP1M1, CARD11, CD33, CST5, CX3CR1, CYP27C1, DHDDS, DHX8, DIAPH1, ENO3, EP300, FIP1L1, GATA3, IL24, IL4R, MAPK4, MSH6, MYO1E, MYT1, NCKAP1, NDUFA9, NMD3, NSFL1C, OR10Q1, OR4K2, OR4X2, OR52E2, OR52I2, OR5D13, OR5T2, PRH1, PTTG2, RALB, RASGRF2, RPL4, SFTPD, STAM2, STING1, STK10, STX17, TLR6, ZFP69B, ZNF679

Column: 41467_2026_76663_MOESM1_ESM.pdf-4-ST6GALNAC6_TAS2R9
Genes (46): ABCG1, ABO, ALDH8A1, AMPD3, AP1M1, ASS1, ATF6, BPNT1, CACNG7, CD22, CLEC2B, CREB3L2, ESPL1, EWSR1, GANC, GIT1, GLRA3, GNL2, GUSB, IFNA2, IL20RA, IPO11, KIF7, KMT2C, KMT2E, MAP2K3, MPHOSPH10, MTHFR, NADK, NADSYN1, OAT, PCSK9, PDE6C, PDE9A, PLCZ1, POPDC1, RB1, ROCK2, SEC23A, SEPTIN12, SEPTIN7, SNX1, TMPRSS2, TUBG2, ULK2, WWP1

Column: 41467_2026_76663_MOESM1_ESM.pdf-4-ZNF805
Genes (47): ACSF3, ADCY10, ADH1B, AMH, CBR4, CLCA4, CYBA, DIO1, F13B, FAR2, GALNT9, GGCT, GLRA3, GMPR, GPX8, IQSEC3, IVD, JARID2, KIF7, LBR, MBOAT2, MYO1H, NEFH, NGEF, NUP85, OPTN, OR10C1, OR14C36, OR2B11, OR51B5, OR52I1, OR5B17, OR6K3, PDE1C, PSMB7, RAD23B, RFXAP, RPS6KB2, RRBP1, SFTPD, SLCO1B3, SNX1, SRGAP2, SSTR5, SUCLA2, TLN1, VAMP1

Column: 41467_2026_76663_MOESM1_ESM.pdf-4-MX1
Genes (48): ABCA3, ADCY3, ADCY9, ALOX15, AP1M1, AXL, BIK, C7, CACNB2, CD200R1L, CHRNA2, CLCA1, CXCL17, DGKI, DTX2, GALP, HMGCL, IGSF11, IQCE, KCND2, LAPTM4A, LDHA, LRP6, MC3R, MKNK2, MLN, MPDZ, MRPL28, MRPS18C, MYL12B, NAF1, NPAS2, P2RX2, PIK3AP1, POPDC1, RIGI, RNGTT, RPLP2, SFTPA1, SIRT6, SLC8A2, SNX1, SORBS1, TSHB, TUBB4B, VPS37C, VWF, XDH

Column: 41467_2026_76663_MOESM1_ESM.pdf-5-UGGT1
Genes (15): ACAT2, ADIPOR2, BMP3, CD2AP, CD48, FBXO6, HDAC2, KLC1, NLRP6, PDSS1, PSMB1, SLC27A5, TNNT2, WDR59, ZNF83

Column: 41467_2026_76663_MOESM1_ESM.pdf-5-BPNT1
Genes (15): AARS2, ALDH3A1, GCAT, HMMR, KCNMB3, KMT2E, MX2, OAS2, PAOX, PRKCB, RXYLT1, SPCS3, TAC1, TOP3A, ZNF195

Column: 41467_2026_76663_MOESM1_ESM.pdf-5-FGF21
Genes (15): AP1M1, BAAT, C7, CCNT1, CXCL11, DPYSL5, P2RY2, PELO, RPL4, SCD5, ZNF19, ZNF347, ZNF556, ZNF577, ZNF845

Column: 41467_2026_76663_MOESM1_ESM.pdf-5-TAF2
Genes (15): ACSL5, ALDH1A1, ARSA, AUH, CHIA, CNOT10, ERO1A, ERP29, HCAR1, MAN2C1, PLCH2, PREB, RAD51B, RBCK1, TKFC

Column: 41467_2026_76663_MOESM1_ESM.pdf-5-DPM2
Genes (15): ABCB9, ACAT2, ADCY1, CASQ2, CD3E, ETNK2, GRK5, GYPB, IDH1, KIF5A, MAD2L1, MRPL18, NDUFA3, PDGFA, ZNF347

Column: 41467_2026_76663_MOESM1_ESM.pdf-5-OR11H2
Genes (15): ADO, AK2, ALDH1A2, EARS2, IL4R, LBR, MYO1E, OR10K1, OR5M10, RFXAP, S100A7, SFTPD, SLIT2, SP100, ZNF708
